Paper: PMC12830534
Source: Rummagene, which extracts columns of genes from supplementary tables. Genes are given as human symbols even where the study used another organism, and not in the table's order.

Column: 12672_2025_Article_4308.nxml-Table_1-AASS
Genes (195): COX5B, CYC1, CIAPIN1, CRAT, CYB5R3, ADI1, COX11, COX6B1, CYB561D2, AKR1B15, AKR1C3, CTBP1, ADH6, COX15, AGMO, AKR1A1, CPOX, CYB561A3, ALDH6A1, ALKBH3, AKR7A3, CYBRD1, BDH2, COX7A1, BDH1, ADH1C, COQ7, CYP27B1, ALDH3A2, ALDH1A1, CYP2D7, CYP4A22, CYP20A1, CYP11B1, CYP2W1, CYP2A7, COX7A2, CYP27A1, ALDH8A1, AKR1E2, ALDH3B1, COX6A2, CYGB, APEX1, ALKBH6, COX7A2L, CYP2S1, CYB5R1, AOC1, CYP2C18, CTBP2, CYB561D1, ACAD8, CYP21A2, ACAD11, CYBB, CYP2J2, AKR1C1, ACADM, CBS, ALOXE3, ALDH16A1, ALOX15B, ABCC4, CRYZL1, ALDH1L2, CYP3A4, CYP2A13, ALOX12B, CYP2R1, CBR4, BCO1, BLVRB, ALKBH4, CHDH, ADH7, ADH4, CYP3A7, ALDH3A1, ALOX12, CBR1, CYP27C1, ALDH1A3, ALOX5, CYP2C9, CYP3A43, CBR3, ALDH5A1, ALKBH1, CP, CYP3A5, CYP26B1, AOC3, AGPS, COX7B, ASPHD2, ASPDH, AIFM3, COX8A, CYP39A1, COX4I1, CYBA, CH25H, ADH5, AKR1B10, ALDH1L1, CYB561, ACOXL, CYP2A6, CHCHD4, AOC2, COX4I2, ACAD10, CYB5R5, CYP2B6, CYP11A1, AIFM2, COX5A, CRYL1, ALKBH5, ALDH2, BCKDHA, ACAA1, ACADSB, CYP2U1, CYB5A, ACAD9, ALDH4A1, ALKBH8, COX7B2, ACOX3, ACADS, COQ6, ACADVL, CYP26A1, CRYZ, ALDH1B1, AIFM1, CYP4A11, CYP46A1, ADH1B, AOX1, CYP2E1, ALKBH2, AKR1B1, CYP1A2, CYP1B1, BLVRA, CYP26C1, CYP2F1, ALDH3B2, ADH1A, ALOX15, AKR1C4, ALDH18A1, ALDH9A1, CYP1A1, CYB5R2, ASPH, CYP4B1, CCS, ADHFE1, CAT, CYB5R4, ALOX5AP, ACADL, COX6A1, ALDH1A2, CYP2D6, BCO2, ADO, CYB5B, CYP19A1, CLIC2, CYP24A1, CRYM, CDO1, AKR1C8, AKR7A2, CYP17A1, CYCS, AKR1D1, BBOX1, ACOX2, ALDH7A1, ACOX1, CYP4F11, CYP2C19, CYP11B2, ALKBH7, CYP2C8, BCKDHB, AKR7L, AKR1C2, ASPHD1

Column: 12672_2025_Article_4308.nxml-Table_1-CYP4F12
Genes (194): CYP4Z1, DHRS9, GPD1, DHDH, HSD17B7, DHODH, GPHN, IDH1, DEGS1, GSTP1, HSD11B2, HMOX1, DHCR7, HSD17B8, FA2H, GSTK1, FAXDC2, DEGS2, HIF1AN, HGD, HBG1, HBG2, DCT, DHRS1, HBQ1, GPX2, ETFDH, GLDC, GMPR2, GPX1, EPX, GPX4, CYP4F22, GAPDHS, GFUS, GMPR, HBA2, HSPBAP1, F8, FDX1, FTH1, IDO1, GFOD2, GSTT1, DHRS11, CYP51A1, DBH, FAR2, DHRS4, IDH3A, DHRS12, IDH2, DIO3, GSTO2, FAR1, DUS1L, HSD3B1, HBD, GLRX3, HMOX2, GPX7, D2HGDH, DHFR, H6PD, HADH, GPX3, DLD, GRXCR1, ETHE1, EHHADH, HADHB, HSD17B11, CYP4F3, FMO3, HR, CYP8B1, HBB, GSTO1, FDX2, HSD3B2, GCLM, GFER, CYP7A1, DHRS13, FMO4, GPX8, CYP4F8, FRRS1, DUS3L, DECR1, HSD17B14, DHTKD1, DIO2, DHRS7, HEPH, ETFB, DHRS3, DECR2, GSTA1, FDXR, DMGDH, DHRS2, FADS6, DPYD, IDH3G, GSTZ1, GPD2, HAO1, HSD17B4, DHRS7B, HIBADH, GLUD2, HSDL2, ENOX1, HAO2, ERO1A, DHRS7C, GLYR1, DUOX1, HEATR4, HSD17B2, GPX5, FADS2, DHCR24, G6PD, DHRS4L2, GSTM2, FXN, FMO5, CYP7B1, HSD3B7, HSD11B1, HPD, HSDL1, HEPHL1, HSD11B1L, DOHH, FMO2, ENOX2, HPDL, HSD17B6, HBA1, HMGCR, ERO1B, IDH3B, HSD17B3, IDO2, EGLN3, GLUD1, FADS3, DUOX2, DIO1, DDO, HBZ, HPGD, FASN, DLAT, HSD17B12, DUS4L, FOXRED1, FMO1, GLRX, GPD1L, HADHA, HAAO, HBE1, DNAJC10, EGLN2, FOXRED2, DAO, GAPDH, EGLN1, HTATIP2, DHRSX, FADS1, GSR, DHFR2, HSD17B10, FTO, ETFA, HBM, GFOD1, GCDH, GLRX2, GLRX5, GRHPR, HSD17B13, HSD17B1, CYP4V2, GPX6, CYP4F2, FTMT, DUS2, DCXR

Column: 12672_2025_Article_4308.nxml-Table_1-IFI30
Genes (197): LDHAL6A, KDM2A, NDUFS4, LDHAL6B, MTHFD1, KDM4E, P4HA1, PDPR, NDUFA13, MDH2, LDHC, P4HA3, LOXL4, NDUFB8, MSRA, LOXL2, KDM5C, KDSR, MGST1, KDM1A, MT-CYB, NSDHL, NDOR1, MTARC1, MSRB2, MICAL1, MT-ND2, OGDHL, OXR1, MTARC2, NCF2, NNT, IMPDH2, PCBD1, KCNAB2, NDUFC1, NDUFA12, MSRB1, LACC1, KCNAB3, NDUFB6, MICAL3, LDHA, NOS2, NDUFS3, NDUFA6, OGFOD3, NDUFA2, PHYHD1, IVD, LIPF, NCF1, COXFA4, PLOD3, MIOX, PDIA3, PHF2, NOXRED1, JMJD7, PDIA4, LTC4S, KDM4D, NDUFB10, JMJD1C, LOX, MT-ND4L, OXNAD1, KMO, IYD, NDUFA5, NOX5, PARK7, NDUFB5, MT-ND6, KDM4C, OGDH, MTHFR, PAM, MTRR, NDUFA3, PECR, P3H3, ME3, LDHD, P4HTM, PGK1, PLOD2, IPCEF1, NDUFA10, KDM5B, KIAA1191, PEDS1, MTHFD2, NDUFS6, MSRB3, P3H1, JARID2, P4HA2, MECR, PCYOX1, KDM2B, NDUFB4, LPO, NOX1, NDUFS5, MT-CO3, KDM8, PNPO, MDH1B, NOX4, NDUFV3, NDUFB1, IL4I1, LOXL1, NXN, PHF8, L2HGDH, MTHFD1L, PDIA2, PDHA2, IMPDH1, PDHB, NQO2, NDUFB9, PIR, ME1, MT-ND3, LDHB, NDUFV2, MT-ND4, PIPOX, ME2, NDUFB7, MT-ND1, KDM4A, PCYOX1L, KDM6B, PHGDH, NDUFC2, KDM6A, NDUFA7, NDUFS7, MAOB, KDM1B, NDUFB3, PDIA6, OGFOD1, KDM7A, MDH1, NDUFA1, MSMO1, NLRP11, NDUFV1, PCBD2, MPO, PHYH, MOXD1, JMJD6, KDM5A, NOS1, PLOD1, KDM5D, MICAL2, NDUFA9, MT-CO1, NDUFB2, NDUFS2, MT-CO2, NOX3, MTHFD2L, NOS3, PDHX, PGD, KCNAB1, P4HB, LBR, MGST2, NDUFS1, MAOA, P3H2, NQO1, PDHA1, PAH, KDM3A, KDM4B, JMJD4, NDUFA8, MMACHC, LOXL3, MGST3, NDUFS8, PAOX, MT-ND5, PDIA5, NDUFAF5, OGFOD2, KDM3B

Column: 12672_2025_Article_4308.nxml-Table_1-POR
Genes (147): UQCR11, PRXL2B, PTGS1, SDHB, SELENOF, STEAP2, SDR42E2, SRD5A2, UQCRH, SQOR, VKORC1, TXNL1, TXNDC17, SDHC, PRDX3, PPOX, TPH2, TMX1, TMX3, PYCR2, RSBN1L, TET3, RPE65, XDH, STEAP4, PTGR2, TET2, PYROXD1, SC5D, QSOX1, SCD5, TM7SF2, TECRL, RDH5, SRXN1, RNLS, SNCA, TYW5, SOD2, UEVLD, RRM1, TET1, SELENBP1, TXNRD1, SDR39U1, SUMF1, PRDX2, UQCRFS1, SCD, STAB1, ZRANB2, TXNDC2, SCCPDH, TYRP1, UQCRC1, STEAP3, SDR42E1, TXNDC12, TMX2, SDR9C7, SDR16C5, RIOX2, PTGES, PYCR3, ZWINT, TXNRD2, QSOX2, RDH8, ZUP1, TPH1, RDH13, VCAM1, SMOX, SESN3, PYCR1, WWOX, RETSAT, SELENON, SPR, TH, STEAP1, PTGR1, UGDH, SORD, QDPR, STAB2, TXN, SOD3, SELENOT, RIOX1, PRODH2, TXNRD3, TMLHE, RRM2B, TP53I3, PRDX4, ZRANB1, SCO2, SQLE, VAT1L, VKORC1L1, TDO2, SESN1, SDHD, SELENOM, WDR93, TXN2, PYROXD2, TYR, ZHX1, PRDX1, PRDX6, ZNHIT3, TPO, SOD1, PRDX5, TXNDC8, SESN2, PTGR3, RSBN1, RDH12, TBXAS1, UQCR10, SRD5A3, SURF1, RRM2, VAT1, PTGIS, RDH16, SLC27A5, SDHA, PRODH, UTY, RDH10, PTGES2, TECR, RTN4IP1, PXDNL, ZSWIM6, SUOX, RDH14, PXDN, SARDH, PTGS2, SRD5A1, RSAD1, RDH11

Column: 12672_2025_Article_4308.nxml-Table_2-GENE
Genes (6): P4HA1, P4HA3, GLRX, DLAT, PXDNL, PTGS2

Column: 12672_2025_Article_4308.nxml-Table_3-Gene
Genes (47): KDM1A, VAT1L, NDOR1, NOS2, GPD1L, UEVLD, QSOX2, P4HA1, UQCRC1, PTGIS, MPO, PHF2, PYCR2, FDX1, SDHB, PHGDH, HSD17B14, TXNDC12, CYB5R2, CYP46A1, P4HB, GLRX, COX4I2, AOC3, MMACHC, P4HA3, UQCRFS1, PTGS2, KDM3A, GLRX5, ASPHD2, RRM1, ALOX12, TXNRD1, PLOD3, NOX1, ALOXE3, SELENBP1, PXDNL, GSR, MSRA, KCNAB2, GSTM2, ACADSB, CYB5A, ASPDH, DLAT
